Source: Rummagene, which extracts columns of genes from supplementary tables. Genes are given as human symbols even where the study used another organism, and not in the table's order.

Genes (46): ACSS3, ARHGAP15, CBX5, VRK2, IGF2BP1, SIX3, FTO, SLC39A8, OTX2, IZUMO1, MSANTD1, AADAT, PMFBP1, STAT6, ELAVL4, IGSF9B, ZNF462, ANKRD36, DRD2, ACTR10, ZRANB2, SCN8A, NPIPB6, TCAP, EFNB3, BDNF, SERPINA1, MEF2C, MYBPC3, SYT14, SEZ6L2, DPP6, BEND4, TNRC6A, PDE4B, SORL1, AJAP1, TCF4, TENM2, SLF2, PSMD7, ARPC1B, STH, GPR75-ASB3, BHLHE22, MLXIPL
Column: v1.xml-Table_1-Combined

Paper: PMC7711277
